Paper: PMC12459767
Gene lists read by software from the paper's tables and supplementary files (Rummagene). Names were converted to human gene symbols, whatever the organism studied; row order is not kept.

Column: pone.0332915.s001.xlsx-Table-S1-Supplementary_Table-S1_The_109_immune_associated_genes_used_for_classification
Genes (109): ABT1, ABTB1, ACOX1, ADAM8, ADAMDEC1, ANGPTL4, APOBEC3C, APOE, APOL1, APOL3, ARL4C, ATXN2L, BCL2, BCL7A, BDH1, CDC25C, CHERP, CHPF, CTNNA1, CXCL10, CXCL11, CXCL14, DBN1, DCBLD2, DEF6, DHRS7, EMP3, EPHA2, EPHB4, EZR, FAM111A, FOSL1, FOXM1, G0S2, GABBR1, GBP4, GJB5, GNLY, GPX3, GRP, GSN, GZMA, HLA-DPA1, IDO1, IFIH1, IGFBP6, IL12RB1, IL18BP, IRF7, ISG15, JAK2, KIF2A, LAG3, LAMA3, MADD, MKI67, MRPL37, MTHFD1, MTSS1, MX2, MYADM, NCAPD2, NDE1, NMU, NPDC1, NUP214, OAS2, OAS3, OSBP2, OSCAR, P4HA2, PDCD11, PDSS1, PHKA1, PI4K2A, PIK3AP1, PITPNC1, PKM, PML, PRF1, PTPN6, PYGL, RER1, RGS10, SCD, SEMA4B, SERPING1, SLC2A10, SMOX, SRPX, SYNE2, TCN2, TCTN2, TGFB1, TGFB3, TIMP1, TMC6, TNFRSF17, TNFSF13B, TRIM56, TSEN54, UBA7, UPP1, USP18, VPS18, WARS1, WWC3, XAF1, ZNF532

Column: pone.0332915.s002.xlsx-Table-S2-Supplementary_Table-S2_The_result_of_differential_expression_analysis
Genes (159): ADAM12, ADAMTS2, AEBP1, APOC1, APOE, AQP9, BST2, C1QA, C1QB, C1orf162, C3, C3AR1, CCDC80, CCL13, CCL18, CCL19, CCL21, CCL3, CCL4, CCL5, CCL8, CD163, CD300LF, CD53, CD86, CHRDL2, CIITA, CNN1, COL10A1, COL11A1, COL1A1, COMP, CSF3R, CTHRC1, CTSL, CTSW, CXCL10, CXCL11, CXCL13, CXCL14, CXCL9, CYBB, DEFA6, DES, DPYD, DUOXA2, F13A1, FAP, FBLN2, FCER1G, FCGR2A, FCGR3A, FCGR3B, FGR, FN1, FNDC1, FPR1, FPR3, GAS1, GBP1, GBP4, GBP5, GFPT2, GNLY, GPNMB, GPX3, GZMA, GZMH, H1-2, H2AC20, H2AC8, H3C4, H4C8, HAPLN3, HAVCR2, HCST, HK3, HLA-DMA, HLA-DMB, HLA-DOA, HLA-DPA1, HLA-DPB1, HLA-DQA1, HLA-DQB1, HLA-DQB2, HLA-DRA, HLA-DRB1, HLA-DRB5, IDO1, IFIT1, IFIT3, IGF2, IL4I1, ITGAM, ITGAX, ITGB2, KRT17, KRT6B, LAIR1, LAPTM5, LILRB2, LILRB4, MAFB, MARCO, MEDAG, MFAP5, MGP, MMP1, MMP12, MMP9, MNDA, MRC1, MS4A4A, MSR1, MX1, MYH11, NCF2, NKG7, NOTUM, OAS2, OLR1, OR2I1, OSCAR, OSM, PILRA, PLA2G12B, PLAAT4, PLEK, POSTN, PPFIA4, PRELP, PRRX1, PRSS2, PTGIS, RBP2, RETNLB, S100A8, SAA1, SECTM1, SFRP2, SLAMF8, SLC13A2, SPHK1, SPOCK1, SPP1, SULF1, TFF2, TGFB3, THBS2, TNC, TNFAIP6, TNFSF13B, TREM1, TREM2, TYMP, UBD, UGT2A3, VSIG4, WNT4
